Gene lists read by software from the paper's tables and supplementary files (Rummagene). Names were converted to human gene symbols, whatever the organism studied; row order is not kept.

Genes (9): CD19, CD4, CD68, CD8A, LYVE1, PDPN, PECAM1, PTPRC, SELL
Column: v1.xml-Table_1-Primary_antibodies

Paper: PMC3424360
